Paper: PMC8897303
Source: Rummagene, which extracts columns of genes from supplementary tables. Genes are given as human symbols even where the study used another organism, and not in the table's order.

Column: main.nxml--Unnamed_5
Caption: day (body weight >30 kg) for 12 weeks. Their clinical characteristics are listed in **Table 1**  Characteristics of the participants at baseline and follow-upPlasma albumin (g/l)PAX2NUP160CLCN5COL4A5COL4A3Negative
Genes (5): CLCN5, COL4A3, COL4A5, NUP160, PAX2
